Paper: PMC12491526
Source: Rummagene, which extracts columns of genes from supplementary tables. Genes are given as human symbols even where the study used another organism, and not in the table's order.

Column: 41467_2025_63869_MOESM5_ESM.xlsx-Sheet1-Muñoz_et_al_The_EMBO_Journal_2012
Genes (330): TIPE1 ADRA2A MYC LRIG1 SLC27A2 MLXIP TMEM132A FBXO21 ARHGEF4 TTC23 EHF AGR3 CBX6 CASP12 PLCE1 TIMELESS PHLPP1 ATG16L2 NEDD4 PTPRS IMMP2L PRELP PDE3B GIMAP5 GPLD1 PLXNB1 CENPF ALKBH2 RNF32 IFT122 VNN1 CACHD1 ATR LARGE1 PRKACB MAGED1 HUNK MFGE8 SLC9A5 VAV3 ARL4C DDB2 TCAF2 PTPRO CSNK1E FADS2 POGLUT1 ATM TNS3 MECOM IFITM2 TXNDC16 LIPT2 FGFR4 TFPI RPS6KA6 GABARAPL1 APCDD1 WDR90 PAICS PSD3 WWP1 MYO1B FAM120C SERPINE2 SLC7A2 WWTR1 NFIA CLCA2 CITED4 PLPP3 UTRN B9D1 PHC1 HDAC11 GAS6 EPHA4 RASA3 SOX9 HIRIP3 SLC12A2 NSMF LGR5 ZFHX3 RIPOR2 SLC23A3 SLCO3A1 MPZL1 MRTFB ZNF496 EPHB3 CCDC3 ZNF431 ERI2 TEX9 EMP2 ZRANB3 RNF43 SNX10 ARHGEF28 POGK SLC39A10 ALDH7A1 CYP2E1 DCT PPM1F EVL SESTD1 WDR35 TCAF1 ZNF318 CEP97 FRAS1 PCK2 PLEKHB1 NT5C3B GPER1 PTCH1 FMNL2 TTLL4 PPAT ATP11A DCTD GRAMD1A ASPM MIF EXPH5 ALMS1 ZNRF3 GEMIN8 PRRC2B ESAM SORD TMEM201 MARVELD1 NAP1L1 SFRP5 GRK3 KLHL8 CDC42EP1 PHLDB2 KYAT3 SOAT1 ISYNA1 VDR SHISA2 ESRRG PICALM ENTREP3 ZBTB12 CCDC18 NOTCH1 CLCA4 BLNK SP5 MDN1 DACH1 SMOC2 PLA2G4A GRB7 SPAG5 ARHGAP39 TRIM37 SLC19A2 ZBTB25 RAD51B TTPA FHDC1 SYCN RHBDF1 ELMO1 CDCA7 FADS1 GINS1 LPAR6 CELSR2 CIBAR1 ASCL2 SMO MLH3 FZD7 CD320 PSRC1 LCP1 CRLF1 IGFBP4 GKAP1 DMPK MDC1 SCAI FSTL1 SORCS2 HTR4 PPP2R3A PRKD3 MYCL SORBS2 CLIC6 SRL AQP4 SEPTIN6 LIMCH1 PRPS2 BBS7 PBX1 TTR SPICE1 ORC1 NOD1 SMPX GLRX NFIC LIMK2 TMEM237 KRT23 BCL2 ETV6 ANGPT2 AFAP1 CIT ACVR2B MPP3 GABBR1 CNN3 HEMGN TTC21B AQP1 TNS4 MCC PACS1 TGIF2 RGS12 TUBB2B SEMA7A KLHL23 TRIM44 ACSM3 TMEM209 SEMA3B CC2D2A ENGASE TBC1D4 PALB2 KIF12 TFPI2 MSI1 PTPRM PELI2 TNFRSF19 BCKDHB TSPAN5 SLC44A2 ZMYM1 CPN1 CGNL1 CLCA1 UNG KIF20A HAUS4 IL17RD DYNC2H1 SPATA24 PRPF40B CD44 CSAD OBI1 TGIF1 KCNQ1 CDK6 MAN2A2 PDS5B NIN BCL7A SCN2B RASSF4 DAPK2 CTTNBP2 STK39 TMEM9 QSOX2 SESN3 FARP1 POLI CDCA7L TEAD2 APP FZD2 KCNE3 POLD1 MCM8 NCOR2 ESPL1 CKAP2 RGMB IRS1 NAV1 BRCA2 TIAM1 ZFP90 TNFSF10 PXYLP1 ILF3 PLCB4 NOTCH2 MEX3A MPZL3 NEMP1 CDO1 LANCL1 AXIN2 CYP11A1 DNASE2 CEP192 LYSMD2 NAPEPLD YAP1 AFAP1L1 XRCC5 DDO DTL ELL3 PLS3 ZNF292 EFNA4 TBC1D19 POLE PNPLA7 SOX4 RPRD1A PPP1R9A
